Paper: PMC12598724
Source: Rummagene, which extracts columns of genes from supplementary tables. Genes are given as human symbols even where the study used another organism, and not in the table's order.

Column: etm-31-01-13001.nxml-Table_II-Gene_ID
Genes (6): CENPF, CHEK1, E2F7, ITGB3BP, RGPD3, UBE2T
